Paper: PMC10806268 (part 16 of 167)
Source: Rummagene, which extracts columns of genes from supplementary tables. Genes are given as human symbols even where the study used another organism, and not in the table's order.

Column: mmc5.xlsx-h_all_v2022_1_Hs_symbols-Unnamed_78
Genes (2180): AAR2, ABCB1, ABCC1, ABCG2, ABCG4, ABCG5, ABHD3, ABL1, ABRAXAS2, ACADM, ACE, ACER1, ACER2, ACIN1, ACKR3, ACSF3, ACSL3, ACSM6, ACTA1, ACTB, ACTG1, ACTL6A, ACTL6B, ACTN3, ACTR6, ACVR1, ACVR1C, ACVRL1, ADAM17, ADAM23, ADAM30, ADAMTS15, ADAMTS3, ADAMTSL4, ADCY3, ADCY5, ADCY8, ADGRE1, ADGRE2, ADGRV1, ADH1B, ADIPOR1, ADIPOR2, ADORA1, ADORA2B, ADRA2B, ADRA2C, ADRM1, AEBP2, AFG3L2, AGAP2, AGK, AGPAT2, AGR2, AGRN, AGT, AGTR1, AHI1, AHR, AHSG, AICDA, AIF1, AIFM1, AKAP5, AKAP6, AKR1B1, AKR1D1, AKT1, ALDH1A1, ALG11, ALOX15B, ALS2, AMOT, AMPH, AMT, ANAPC11, ANAPC15, ANAPC2, ANG, ANGEL1, ANGPT1, ANGPT2, ANGPT4, ANGPTL3, ANKRD1, ANKRD27, ANKRD53, ANKS4B, ANO1, ANO6, ANP32E, ANXA1, ANXA2, AP1G1, AP1S1, AP1S3, AP3B1, AP3B2, AP3S2, APAF1, APCS, APLF, APOD, APOE, APP, APPBP2, APPL2, AQP1, AR, ARAF, ARAP1, ARB2A, ARF4, ARF6, ARG1, ARHGAP42, ARHGEF35, ARHGEF7, ARHGEF9, ARID1B, ARID3B, ARL6IP5, ARPC2, ARPC3, ARRB1, ARRB2, ASB3, ASCL1, ASIC1, ASMT, ASPH, ASTN1, ATF2, ATF5, ATG13, ATG2B, ATG3, ATG5, ATG7, ATM, ATOH8, ATOX1, ATP13A2, ATP1A1, ATP1A3, ATP1A4, ATP2B4, ATP4A, ATP5F1C, ATP5MC3, ATP5MF, ATP6V0A2, ATP6V0A4, ATP6V1C1, ATP6V1D, ATP6V1E2, ATP8B2, ATRIP, ATXN1L, ATXN7, AVP, AVPR1B, B2M, B3GNT4, B4GALNT1, BAALC, BAG1, BAG3, BAMBI, BANF2, BARD1, BATF, BAX, BBC3, BBS2, BCAN, BCAR3, BCAT2, BCL11B, BCL2, BCL2L2, BCL3, BDKRB2, BDNF, BEGAIN, BEST3, BEX4, BMAL1, BMP4, BMP5, BMP7, BMP8B, BMPR1A, BMPR1B, BNC1, BNIP2, BNIP3L, BOD1, BRAF, BRCA1, BRCA2, BRD1, BRD8, BRINP1, BRSK1, BSCL2, BSG, BTBD8, BTK, BUD23, C15orf62, C1QTNF5, C2CD3, C3orf70, C5, C6, CABP4, CACNA1C, CACNA1G, CACNG4, CADM2, CADM4, CALM2, CALM3, CAMK2B, CAMK2N1, CAPG, CAPN2, CAPN7, CAPSL, CARD16, CARM1, CARMIL1, CARMIL2, CASP5, CASP6, CASQ2, CASTOR2, CAT, CATSPERZ, CAV1, CAVIN3, CBARP, CBL, CBLC, CBLL1, CBX3, CBX4, CCDC125, CCDC39, CCDC51, CCDC66, CCDC88C, CCHCR1, CCL1, CCL11, CCL19, CCL2, CCL21, CCL23, CCNB2, CCND2, CCNH, CCNI, CCNT1, CCR1, CCR5, CCSAP, CD14, CD180, CD1C, CD2, CD209, CD27, CD28, CD2AP, CD300A, CD320, CD36, CD3E, CD5L, CD6, CD80, CD81, CD86, CD9, CDC34, CDC42BPB, CDC42EP1, CDC7, CDH13, CDHR1, CDK16, CDK19, CDK2, CDK5R1, CDK5R2, CDK7, CDKN1A, CDKN2A, CDON, CDT1, CDY1B, CDYL, CEACAM1, CEACAM20, CEACAM3, CEBPA, CEBPB, CECR2, CENPC, CENPS, CENPU, CEP120, CEP135, CEP43, CEP57, CEP63, CERCAM, CES2, CFAP69, CFDP1, CFHR2, CFLAR, CFTR, CGAS, CGN, CGRRF1, CHAF1B, CHAT, CHD1L, CHD7, CHEK1, CHEK2, CHI3L1, CHKA, CHMP1A, CHMP2A, CHMP2B, CHMP4B, CHMP7, CHN2, CHRM1, CHRM3, CHRM5, CHRNA1, CHRNA2, CHRNA4, CHRNA7, CHRNA9, CHRNB1, CHST11, CHST13, CHSY1, CHTF8, CIITA, CIMAP3, CKB, CKMT1B, CKS1B, CLCA1, CLCC1, CLCN5, CLDN1, CLDN12, CLDN19, CLDN2, CLDN23, CLDN7, CLEC7A, CLIC1, CLIC2, CLIC5, CLN3, CLN8, CLP1, CLRN1, CLTB, CLTCL1, CLU, CMPK2, CMTM2, CMTM6, CNGA4, CNGB1, CNNM4, CNOT7, CNR2, CNTF, COBL, COG6, COL11A1, COL19A1, COL1A1, COL1A2, COL28A1, COL3A1, COL4A1, COL4A3, COL4A4, COL4A6, COL5A2, COL8A2, COLEC10, COLEC12, COMP, COPB1, COPS2, COPS4, COPS5, COTL1, COX7A1, COX7B, COX7C, COXFA4, CPNE9, CPXM2, CR1, CRABP2, CRAT, CREB1, CREB3L2, CREBBP, CRHR1, CRKL, CRP, CRTC1, CRTC2, CRYGB, CSF1, CSGALNACT1, CSKMT, CSNK1E, CSNK1G3, CSNK2A1, CSRP1, CSRP3, CTBP1, CTF1, CTNNA1, CTNNB1, CTNND2, CTNS, CTSA, CTSB, CTSC, CTSG, CTSH, CTSK, CTSS, CUX1, CWH43, CXCL1, CXCL11, CXCL12, CXCL17, CXCL5, CXCR1, CXCR4, CYB5R3, CYBA, CYBB, CYCS, CYFIP1, CYGB, CYLD, CYP1A2, CYP1B1, CYP27A1, CYP2R1, CYP2S1, CYP2U1, CYP2W1, CYP4F12, CYP4X1, CYP7A1, CYRIB, CYSLTR1, CYTH1, DAAM1, DAB1, DAB2, DAB2IP, DAG1, DAPK1, DAPK3, DAW1, DBNL, DCHS2, DCP2, DCSTAMP, DCTN1, DCTPP1, DDA1, DDB2, DDC, DDIT3, DDRGK1, DDT, DDX1, DDX25, DDX39B, DDX4, DDX5, DERL2, DFFB, DGCR8, DHFR, DHX15, DHX9, DIAPH1, DIP2B, DIPK2A, DKK1, DKK3, DLG1, DLL1, DLX2, DMD, DMP1, DMRT1, DMRT2, DMRTC2, DMTN, DMXL1, DNAAF1, DNAAF11, DNAAF8, DNAH2, DNAH6, DNAI1, DNAJA3, DNAJB1, DNAJB2, DNAJB9, DOCK11, DPAGT1, DPEP1, DPF3, DPYSL2, DR1, DRD2, DRD3, DRD4, DSC2, DSP, DST, DTNBP1, DTX3L, DUOX1, DUS2, DUSP1, DUSP10, DUSP22, DUSP23, DUSP3, DUSP7, DVL1, DVL2, DVL3, DYNC1H1, DYRK1A, DYRK2, DZIP1, E2F8, EARS2, EBP, ECD, ECE1, ECHDC2, ECHS1, ECI2, ECPAS, ECSIT, EDN2, EDNRA, EDNRB, EEF1G, EEF2, EEPD1, EFCAB7, EFHC1, EFNB2, EGF, EHD1, EHMT1, EIF2AK1, EIF2AK2, EIF2B2, EIF3CL, EIF4A1, EIF4A3, EIF4E, EIF4EBP2, EIF4G1, EIF5, ELAC1, ELFN2, ELK3, ELOVL6, ELP4, EMB, EME1, ENDOD1, ENPP2, ENPP7, EOGT, EP300, EPB42, EPHA1, EPHA3, EPHA4, EPHB1, EPHB3, EPHB4, EPHX1, EPN1, EPRS1, EPS8L2, ERBB2, ERBB4, ERCC2, ERCC3, ERCC6, EREG, ERGIC3, ERMAP, ERN1, ERP29, ESM1, ESS2, ESYT3, ETFB, EXO1, EXOC1L, EXOC2, EXOC3, EXOC5, EXOSC10, EXOSC3, EXOSC7, EXOSC9, EZH1, EZH2, F2, F2RL1, F2RL3, F3, FABP1, FADD, FADS1, FAF1, FAIM2, FANCA, FASLG, FAT2, FAT3, FBL, FBLN1, FBXL15, FBXL20, FBXL8, FBXO22, FBXO31, FBXO32, FBXO45, FBXO5, FBXW7, FCER1G, FCGR2A, FCGR2B, FCGR3A, FCHO1, FCN1, FERMT1, FERMT2, FERMT3, FETUB, FGB, FGF1, FGF10, FGF12, FGF13, FGF16, FGF17, FGF19, FGF23, FGF4, FGL2, FGR, FHL1, FHL2, FIBIN, FKBP1A, FKBP4, FKTN, FLCN, FLNA, FLNB, FLOT2, FMR1, FOLR2, FOS, FOXA1, FOXA2, FOXC1, FOXC2, FOXF2, FOXG1, FOXH1, FOXO1, FOXO3, FOXRED2, FRMPD2, FRS2, FSTL4, FTL, FURIN, FUT3, FUT6, FUT7, FXN, FYB1, FZD10, FZD3, FZD5, FZD7, FZR1, G0S2, G6PD, GAB2, GABARAPL1, GABARAPL2, GABBR2, GABRA2, GABRB2, GABRQ, GAK, GALNT11, GALNT12, GALNT2, GALNT5, GALNTL5, GANC, GAPDH, GAPVD1, GARRE1, GART, GAS2, GAS2L2, GAS6, GATA3, GATA4, GATA6, GATAD2A, GATM, GBA1, GBA2, GBP5, GCAT, GCFC2, GCG, GCK, GCLM, GCNT1, GCSAM, GCSH, GDA, GDNF, GEN1, GFAP, GGA3, GH1, GHR, GID8, GIGYF2, GIP, GIPR, GIT1, GIT2, GJA5, GJB2, GJB6, GK2, GLE1, GLI1, GLRB, GLYATL1, GMDS, GNAI1, GNAI2, GNAO1, GNAQ, GNAT3, GNB1, GNG10, GNG13, GNG4, GNG5, GNGT1, GNPAT, GNPDA2, GOLGA7, GOLGA8O, GOLGB1, GOLPH3, GOLT1B, GOT1, GP1BB, GPBAR1, GPC2, GPC3, GPD1L, GPD2, GPER1, GPHA2, GPHRA, GPI, GPLD1, GPR137, GPR18, GPR4, GPR6, GPR68, GPR83, GPR88, GPRASP3, GPSM2, GPX1, GPX8, GRB2, GRHL3, GRID2, GRIN1, GRIN2C, GRIP1, GRIP2, GRK2, GRM5, GRM6, GRXCR1, GSC, GSK3A, GSK3B, GSN, GSPT2, GSTA1, GSTA3, GSTM1, GSTM3, GSTP1, GTF2F1, GTF2H3, GUCA1A, GUCA1C, GUCY1A2, GUCY2D, GUSB, GYG1, H1-5, H2AC1, H2AC14, H2AC6, H2AX, H2BC1, H2BC12, H2BC12L, H2BC13, H2BC3, H2BC4, H2BC5, H2BC7, H3-3A, H3C1, H3C2, H3C3, H3C4, H3C6, H3C8, H3Y1, H4C1, H4C12, H4C13, H4C15, H4C2, H4C3, H4C5, H4C9, HABP2, HAMP, HAND2, HAO2, HARS1, HAT1, HAVCR1, HAX1, HBE1, HCK, HCLS1, HCRTR2, HDAC2, HDAC4, HDAC9, HECTD4, HECW2, HELB, HERC2, HERPUD1, HES1, HES3, HEXA, HEXIM1, HEYL, HFE, HIF1A, HIPK1, HIPK2, HJV, HK2, HLA-DMA, HLA-DMB, HLA-DPA1, HLA-DQB2, HLA-DRA, HLA-DRB1, HLA-E, HLA-F, HM13, HMCES, HMGA1, HMGA2, HMGB1, HMGCS2, HNRNPC, HNRNPR, HNRNPU, HOMER1, HOOK1, HOXA10, HOXA4, HOXA7, HOXA9, HOXB4, HOXB8, HP, HPCA, HPRT1, HPS5, HPX, HRAS, HS2ST1, HS3ST6, HSD11B2, HSF1, HSP90AA1, HSP90AB1, HSPA4L, HSPB1, HTR1B, HTR2B, HTRA1, HTRA2, HYAL1, HYOU1, ICAM1, ICAM2, ICOSLG, IDI1, IER3IP1, IFI30, IFI44, IFNA10, IFNA14, IFNA17, IFNA2, IFNA5, IFNA7, IFNAR2, IFNG, IFNGR2, IFNLR1, IFT88, IFTAP, IGF1, IGF1R, IGF2BP1, IGFBP1, IGLL1, IHH, IKBIP, IL10, IL11, IL12A, IL12B, IL12RB1, IL13, IL15, IL17A, IL18, IL1A, IL1B, IL1R1, IL2, IL20, IL21, IL24, IL27RA, IL34, IL36B, IL3RA, IL4, IL6ST, IL7, IL7R, ILDR1, IMP4, IMPDH1, ING1, INPP5D, INPP5F, INS, INTS8, IRF1, IRGM, IRS1, ISG15, ISL1, ISY1, ITGA1, ITGA3, ITGA4, ITGA7, ITGAM, ITGAV, ITGB1, ITPK1, ITPR2, JAK3, JMJD1C, JMJD8, JUNB, KAT2A, KAT5, KAT6B, KBTBD2, KCNA1, KCNA3, KCNA5, KCNA6, KCNAB1, KCNC2, KCND3, KCNE1, KCNE2, KCNG2, KCNJ12, KCNJ5, KCNK10, KCNK2, KCNMA1, KCNMB1, KCNQ1, KCNV2, KCTD10, KCTD13, KDELR2, KDELR3, KDM4C, KDM5A, KDM5B, KDR, KIF11, KIF13A, KIF15, KIF18A, KIF24, KIF2B, KIF3B, KIF4A, KIF4B, KIF5C, KIT, KLB, KLC4, KLF1, KLF4, KLHL10, KLK3, KLK8, KLRC4, KMT2D, KMT5B, KMT5C, KNG1, KPNA1, KPNA6, KRT1, KRT19, KRT2, KRT71, KRTAP13-3, KRTAP21-1, KRTAP9-9, LAG3, LAMA1, LAMB1, LAMP3, LAMP5, LAMTOR3, LAT, LATS2, LCA5, LCE1D, LDB1, LDLRAP1, LEF1, LEFTY1, LETM2, LGALS3, LGALS9, LGR6, LHX5, LIME1, LIN7B, LIN7C, LLGL1, LMAN2L, LMF1, LMNA, LMOD3, LOXL3, LPAR1, LPGAT1, LPIN2, LPL, LRFN3, LRP5, LRP8, LRPAP1, LRRC14, LRRC4B, LRRC8C, LRRK2, LRRTM1, LSM14A, LSR, LTF, LYL1, LYN, LYPD5, LYPLAL1, LYZ, MACF1, MACO1, MACROH2A1, MAD1L1, MAD2L2, MAFG, MAG, MAGED1, MAGI2, MAK, MALRD1, MALT1, MAN2A1, MAP1A, MAP1LC3B, MAP1S, MAP2, MAP2K1, MAP2K3, MAP2K4, MAP2K6, MAP3K12, MAP3K20, MAP3K5, MAPK1, MAPK11, MAPK13, MAPK14, MAPK15, MAPK3, MAPK8, MAPKAPK2, MAPRE1, MAPT, MBNL1, MBTD1, MCF2, MCOLN2, MCRIP2, MDK, ME3, MED1, MED14, MED22, MED28, MED4, MEF2A, MEIOB, MEN1, METTL21C, METTL5, MFAP2, MFGE8, MFSD2A, MGLL, MICOS13, MID2, MIDEAS, MIEF1, MIER2, MIXL1, MKKS, MKNK2, MLST8, MLXIPL, MLYCD, MMP2, MMP3, MMP9, MNDA, MORC2, MRE11, MRPL13, MRPL44, MRPL48, MRPS16, MSX1, MSX2, MT-ATP8, MT-CO2, MT3, MTDH, MTG2, MTHFD1L, MTHFD2L, MTHFS, MTTP, MTURN, MUC13, MUC17, MVB12A, MXRA8, MYADM, MYF6, MYH6, MYH7, MYL2, MYLK2, MYO1C, MYO7A, MYOCD, MYOZ1, MYOZ2, MYSM1, NAA16, NABP2, NAE1, NAF1, NAGA, NAPEPLD, NAT14, NBN, NCAN, NCAPD2, NCAPD3, NCAPH2, NCBP2, NCKAP1L, NCS1, NDEL1, NDFIP2, NDRG2, NDUFA7, NDUFA9, NDUFAF1, NDUFB2, NDUFB8, NDUFC1, NDUFS6, NDUFV2, NECAB3, NEFL, NEK2, NEK6, NELFA, NEUROD1, NFASC, NFATC1, NFE2L2, NFKBIA, NFKBIZ, NFYA, NGLY1, NHERF1, NIBAN1, NIBAN2, NIN, NKX2-1, NKX3-1, NKX6-1, NKX6-2, NLGN1, NLGN2, NLGN4X, NLN, NLRC3, NLRP3, NOD2, NOL3, NOLC1, NOMO3, NOP9, NOS1, NOS3, NOTCH1, NOTCH2, NOTCH3, NOTCH4, NOX3, NOX5, NOXA1, NPHP3, NPHS1, NPM1, NPNT, NPPA, NPRL2, NPSR1, NR1D1, NR4A1, NRARP, NRG1, NRG3, NRL, NRN1L, NRP1, NRP2, NT5C1B, NTF3, NTN1, NTRK2, NTRK3, NTSR1, NUDC, NUDT9, NUMA1, NUP107, NUP155, NUP37, NUP43, NUP54, NUP58, NUP62, NUP98, NUPR1, NUS1, NXN, OAS1, OAS3, ODAD3, OGG1, OGT, OLFM2, OPN1SW, OPRK1, OPTN, OR10V1, OR13C8, OR13F1, OR1N2, OR2AG1, OR52A5, OR52B4, OR8U1, OS9, OSTN, OTC, OTUD5, OVOL2, P2RX1, P2RX2, P2RY1, P3H4, P3R3URF, P4HA1, PAFAH1B1, PAFAH1B2, PAH, PAK1, PALM, PANK4, PARD3, PARN, PARP10, PARVB, PATZ1, PBOV1, PCBD2, PCDHGA3, PCGF2, PCK1, PCP4, PCSK5, PCSK6, PDCD10, PDE2A, PDE3A, PDE4B, PDE5A, PDGFB, PDGFC, PDGFD, PDGFRB, PDK4, PDLIM7, PDPK1, PDPN, PDXP, PDZRN3, PELO, PEX2, PF4V1, PFN1, PGA5, PGLYRP2, PGM1, PGM2, PGM5, PGRMC2, PHF6, PHKG2, PHLDA1, PHOX2A, PI4K2B, PIAS4, PICALM, PIGZ, PIH1D2, PIK3C3, PIK3CB, PIK3CD, PIK3CG, PIK3R2, PIK3R3, PIN1, PINK1, PIP4K2A, PIP5K1C, PITPNB, PIWIL4, PKD1, PKD1L3, PKIA, PKIB, PKM, PKP2, PKP4, PLA1A, PLA2G10, PLA2G1B, PLA2G4A, PLA2G5, PLA2G6, PLCB1, PLCG2, PLCZ1, PLEK, PLEKHG1, PLEKHH2, PLK1, PLK2, PLK3, PLK4, PLPP3, PMCH, PML, PNLIPRP2, PNP, PNPT1, POLB, POLD2, POLE3, POLQ, POLR2J3, POLR3H, POM121, POM121C, POU3F2, POU5F1, PPARA, PPARD, PPARG, PPARGC1A, PPARGC1B, PPBP, PPFIA4, PPHLN1, PPIA, PPID, PPIL2, PPM1A, PPP1CB, PPP1R11, PPP1R2, PPP1R2C, PPP1R35, PPP1R8, PPP3CA, PPP3CC, PPT1, PPT2, PPY, PRAME, PRAP1, PRC1, PRDM4, PRDX3, PREX2, PRICKLE1, PRKAA1, PRKAB1, PRKACA, PRKACB, PRKACG, PRKAG1, PRKAR1A, PRKCB, PRKCD, PRKCE, PRKCI, PRKCSH, PRKG1, PRKN, PRKRA, PRNP, PROK2, PROX1, PRPF31, PRPF38A, PRR7, PRRT2, PRSS2, PRSS3, PRTN3, PRXL2A, PRXL2B, PSEN1, PSG6, PSMA1, PSMA2, PSMA5, PSMB11, PSMB6, PSMB9, PSMC1, PSMC3, PSMC3IP, PSMD10, PSMD12, PSMD13, PSMD4, PSMD6, PSMD7, PSME1, PSME3, PTAFR, PTCH1, PTGDR2, PTGES3, PTGFR, PTGS2, PTH2, PTK2, PTK2B, PTK7, PTN, PTPN18, PTPN22, PTPRA, PTPRC, PTPRD, PTPRT, PTPRZ1, PTRH1, PVR, PXN, PXYLP1, PYCARD, PYCR1, PYDC1, PYY, RAB11FIP2, RAB17, RAB31, RAB32, RAB3IP, RAB4A, RAB5A, RAB7B, RAB8A, RABAC1, RABL2B, RAC1, RAC3, RAD17, RAD21, RAD23A, RAD51, RAD51AP1, RAD51C, RADX, RAE1, RAG1, RAG2, RAP1GAP, RARB, RARG, RARRES2, RARS2, RASA3, RASGRP4, RAVER2, RBBP7, RBL1, RBM12B, RBM22, RBM4, RBMXL3, RBP2, RBP4, RC3H2, RCC2, RDH11, RDH14, RDX, REG3G, RELA, RELN, RERE, REST, REXO2, RFK, RFTN1, RGMA, RGN, RGS2, RGS7BP, RHEB, RHNO1, RHOA, RHOBTB2, RHOBTB3, RHOC, RHOXF1, RICTOR, RILP, RIN2, RIOK1, RLF, RMDN2, RNASE12, RNF11, RNF152, RNF180, RNF185, RNF217, RNF31, RNF5, RNMT, ROBO1, ROCK1, RORA, RPA2, RPL10L, RPL11, RPL18, RPL18A, RPL35, RPL35A, RPL36AL, RPL38, RPL39L, RPL7A, RPLP0, RPS13, RPS19, RPS25, RPS27L, RPS5, RPS6, RPTOR, RRAGC, RREB1, RRH, RRM2, RSL1D1, RSPH6A, RTN4R, RUNX2, RUNX3, RUVBL1, RXRA, S100A11, S100A12, S100A13, SAA1, SACK1B, SALL1, SAMM50, SAP30L, SAR1B, SARS2, SASH3, SAV1, SCARB1, SCIN, SCLT1, SCN10A, SCN1A, SCN3A, SCN5A, SCNN1A, SCNN1B, SCT, SCYGR1, SDC2, SDCBP, SDHA, SEC11A, SEC13, SEC14L1, SEC22B, SEC31A, SEC61B, SELE, SELENOS, SELP, SEMA4A, SEMA4D, SEPTIN5, SEPTIN8, SEPTIN9, SERINC3, SERP1, SERPINA12, SERPINA5, SERPINB13, SERPINE1, SERPINE2, SERPINE3, SERPINF2, SERPING1, SETD4, SF3A2, SF3B3, SF3B5, SFRP1, SGK3, SH3BGR, SH3PXD2B, SHANK2, SHANK3, SHH, SHLD1, SHLD2, SHMT1, SHMT2, SHOX2, SIN3A, SIPA1L3, SIRT1, SIRT2, SIRT6, SKA1, SLC11A1, SLC12A2, SLC12A4, SLC13A5, SLC15A1, SLC16A11, SLC16A12, SLC16A9, SLC18A1, SLC19A3, SLC1A1, SLC1A4, SLC1A6, SLC22A13, SLC22A2, SLC24A2, SLC25A12, SLC25A29, SLC25A5, SLC25A6, SLC26A2, SLC26A6, SLC27A4, SLC29A1, SLC29A2, SLC2A1, SLC2A12, SLC30A10, SLC30A6, SLC33A1, SLC35B2, SLC35B3, SLC38A2, SLC38A3, SLC39A10, SLC41A1, SLC44A1, SLC46A1, SLC46A2, SLC4A11, SLC4A2, SLC4A4, SLC5A11, SLC5A12, SLC66A1, SLC66A2, SLC6A12, SLC6A15, SLC6A18, SLC6A3, SLC6A5, SLC6A9, SLC7A3, SLC7A5, SLC7A9, SLC9A1, SLC9A3, SLC9C1, SLIT3, SLITRK3, SMAD3, SMAD4, SMAD7, SMAP1, SMARCA2, SMARCA5, SMARCAL1, SMARCD3, SMARCE1, SMC3, SMC5, SMCR8, SMG1, SMNDC1, SMO, SMPD2, SMYD1, SNAI1, SNAI2, SNAP23, SNAP25, SNCA, SNF8, SNRPG, SNX17, SNX18, SNX19, SNX20, SNX3, SNX4, SNX6, SNX7, SOAT1, SOCS2, SOCS3, SOD1, SOHLH1, SORBS1, SORT1, SOSTDC1, SOX12, SOX17, SOX18, SOX8, SOX9, SP1, SP3, SPACA7, SPAST, SPG7, SPINK13, SPINT1, SPNS2, SPOPL, SPRED3, SPTB, SPTBN4, SPTBN5, SPTSSB, SPTY2D1, SRC, SREBF1, SRF, SRGAP2, SRI, SRSF2, SSBP1, SSBP3, SSH1, STAG1, STAG2, STAP1, STAR, STARD5, STARD6, STAT1, STAT4, STAT6, STEAP4, STK11, STK36, STK39, STMN1, STOM, STRAP, STUB1, STX18, STX3, STXBP1, STXBP3, SUCLA2, SUDS3, SULF2, SULT1C4, SULT2B1, SUPT16H, SUPT4H1, SURF1, SUZ12, SYCP2, SYCP3, SYK, SYNE1, SYPL2, SYT4, SYT5, SYT9, SYVN1, TACR1, TADA1, TAF11, TAF1L, TAF6L, TAL1, TAMALIN, TARDBP, TARS3, TAS1R2, TAS2R10, TASOR, TBC1D10C, TBC1D16, TBL1XR1, TBX15, TBX2, TBX21, TCF21, TCF7L1, TCFL5, TCIM, TCN1, TCOF1, TDRD12, TDRD7, TEKT3, TERF1, TERF2IP, TERT, TET1, TEX14, TFAP2B, TFDP1, TFDP2, TFEB, TGFBR1, TGFBR2, TGM1, THAP1, THAP7, THBS1, THOC1, THPO, THRA, THRSP, THY1, TIAM1, TICAM1, TIGAR, TIGIT, TIMM8A, TIPARP, TIRAP, TJP1, TJP3, TLE4, TLR1, TLR3, TLR4, TMED1, TMED7, TMEM106A, TMEM131L, TMEM14B, TMEM158, TMEM230, TMEM266, TMEM37, TMEM41B, TMEM59L, TMEM65, TMEM74, TMEM88, TMOD4, TMSB4X, TNF, TNFAIP2, TNFAIP3, TNFAIP8, TNFRSF10C, TNFRSF12A, TNFRSF13B, TNFRSF21, TNFRSF4, TNIK, TNIP2, TNKS, TNNI3K, TNS2, TOMM40L, TOP3A, TP53, TP53INP2, TPCN2, TPI1, TPX2, TRABD2B, TRAF3, TRAF3IP2, TRAPPC5, TRAPPC6B, TREX1, TREX2, TRIB3, TRIM21, TRIM5, TRIM71, TRIP11, TRMT2B, TRMT61A, TRPC3, TRPC5, TRPM1, TRPM2, TRPM4, TRPV1, TRPV5, TRPV6, TRRAP, TSHZ3, TSPAN12, TSPEAR, TSPO, TTBK2, TTC21B, TTC7B, TTC8, TTF1, TTI1, TUBA1A, TUBA4B, TUBB2B, TUBB3, TUBB6, TUBG2, TUBGCP5, TWF2, TYROBP, U2AF1L4, UBA3, UBA52, UBAP1, UBASH3B, UBB, UBD, UBE2B, UBE2C, UBE3A, UBE3D, UBQLN4, UGT1A4, UGT1A7, UGT2A1, UGT2B4, UGT8, UHRF2, UIMC1, UMOD, UNC13C, URM1, UROS, USF1, USP14, USP15, USP17L5, USP18, USP27X, UTP25, UXT, VAMP2, VAPB, VAV3, VAX1, VCAM1, VDR, VEGFA, VIL1, VIP, VPS11, VPS13A, VPS28, VPS41, VPS4B, VPS51, VSIG4, VSTM4, VTI1B, VTN, VWC2L, WAC, WAS, WDR1, WDR48, WDR82, WIPF3, WNK1, WNK4, WNT10A, WNT16, WNT3, WNT4, WNT5A, WNT6, WNT7A, WNT9B, WRAP73, WRN, XCL1, XCL2, XCR1, XKR4, XKR7, XPNPEP3, XPO1, XPO7, XRCC6, YTHDC1, YTHDF1, YWHAE, ZBED3, ZBTB1, ZBTB49, ZBTB7A, ZC3H14, ZEB1, ZFP36L1, ZFPM2, ZFYVE26, ZIC1, ZIC2, ZNF273, ZNF580, ZNF593, ZNF675, ZPBP2
